Paper: PMC11603146
Gene lists read by software from the paper's tables and supplementary files (Rummagene). Names were converted to human gene symbols, whatever the organism studied; row order is not kept.

Column: 41598_2024_81120_MOESM2_ESM.xlsx-Sheet1-Additional_file_2
Genes (5): AMOT, IER3, IL1B, LIF, RNF43
